Paper: PMC7851518
Source: Rummagene, which extracts columns of genes from supplementary tables. Genes are given as human symbols even where the study used another organism, and not in the table's order.

Column: OR-28-191.nxml--Gene_Name
Caption: in AGO2 immunoprecipitated samples in the presence of RPSAP52, compared with the control-untransfected cells (**Table 2**)  List of RNAs Differentially Associated With AGO2 in HT-29–RPSAP52 Cells Versus HT-29–Empty Vector CellsRPSAP52LCATMT-TIRP11-712L6.5MAPK11OSBPL7TYW1BMT-TAAC004623.3ENTHD2GAS8PDFPSMD5-AS1MSMO1GLDCGPM6AMT-TWAC006547.8CCDC142SGTBMESP1HRTOP3BZNF25B4GALT6SUGP1DHX37CCDC175ZNF777ZNF469RPA3NCKAP5LCABLES1JMJD4MT-ND3INSIG1MLH1SLC4A2MT-ATP8KIF26A
Genes (32): B4GALT6 CABLES1 CCDC142 CCDC175 DHX37 DRC4 GLDC GPM6A HR INSIG1 JMJD4 KIF26A LCAT MAPK11 MESP1 MLH1 MSMO1 MT-ATP8 MT-ND3 NCKAP5L OSBPL7 PDF RPA3 SGTB SLC4A2 SUGP1 TEPSIN TOP3B TYW1B ZNF25 ZNF469 ZNF777
